Paper: PMC3628537
Gene lists read by software from the paper's tables and supplementary files (Rummagene). Names were converted to human gene symbols, whatever the organism studied; row order is not kept.

Column: v1.xml-Table_1-Endothelial_molecule
Genes (8): CD99, CD99L2, CDH5, ESAM, ICAM1, JAM2, JAM3, PECAM1

Column: v1.xml-Table_1-Endothelial_ligand
Genes (5): CD99, CD99L2, CDH5, ESAM, PECAM1
